Paper: PMC11602062
Source: Rummagene, which extracts columns of genes from supplementary tables. Genes are given as human symbols even where the study used another organism, and not in the table's order.

Column: pone.0311370.s005.pdf-0-Gene_name
Genes (8): CCDC163, GIP, GOLGA7, MAP7D2, NKX2-4, NMS, OR5C1, ZNG1F

Column: pone.0311370.s006.pdf-0-Unnamed_0
Genes (33): ABT1, ACTL6A, AHCYL1, ALOX12, ANKRD46, APOC1, ASAP3, ATP6V1E2, AZGP1, BCL2L1, BCL2L2, BIVM, BMAL1, C16orf82, C1R, C1orf50, C22orf23, C9orf72, CA1, CALM2, CCK, CCL26, CDC20, CDC42EP1, CDK20, CES4A, CHCHD6, CHP2, CKAP2, CORO6, CRBN, CRYBB2, S1PR3

Column: pone.0311370.s006.pdf-0-Unnamed_1
Genes (33): CTNS, CUZD1, CXCL13, DAZAP1, DCSTAMP, DCUN1D4, DHX29, DNAJC17, DPH5, EEF1A1, EEF1AKMT4, EFNA1, EFNB1, EIF4E3, ENAH, FAM90A10, FAM91A1, FAM9B, FAXDC2, FOSB, FUT2, FXYD5, GABARAP, GAR1, GFRA3, GPR135, GUK1, H2BC9, H3C8, HAGHL, HCAR1, HLA-DPA1, HMGB2

Column: pone.0311370.s006.pdf-0-Gene_name
Genes (28): HMGB3, HOPX, HOXB6, HSD17B3, KLF11, KRTAP6-2, LAPTM4A, LCE2A, LIPN, LRFN3, LRRC75A, LSM11, LYSMD4, MAP2, MBNL1, MED14, MEOX1, METAP1, MOK, MREG, MROH8, MRPL10, MTCH2, MZB1, NELFA, NFKBIA, NHLRC1, OR4F17

Column: pone.0311370.s006.pdf-0-Unnamed_2
Genes (28): PANK2, PEA15, PHB2, PHF2, PLA2G2A, PRAMEF5, PROSER2, PRR22, PRSS54, PTX4, RAB37, RAB4A, RBM34, RELB, RETSAT, ROPN1B, RPL23, S100A11, SH3BGRL, SKA3, SLC25A14, SLC25A47, SLC46A3, SNAPC2, SNURF, SP3, SSX5, ST3GAL6

Column: pone.0311370.s006.pdf-0-Unnamed_3
Genes (32): ST6GALNAC4, STH, STMN4, SUCLG1, SUPT7L, SYT15, TAF5, TALDO1, TIGD6, TM2D3, TMCO2, TMEM256, TMX1, TSPAN17, TSTD2, TWSG1, UBE2J2, UBE2M, UGT1A1, UGT1A7, UPK1A, UQCR10, VPS37A, WNT9B, XKR6, YEATS4, ZBTB5, ZNF18, ZNF445, ZNF581, ZNF654, ZRSR2

Column: pone.0311370.s007.pdf-0-Unnamed_0
Genes (36): ABCA12, ABCA2, ABCD1, ABCD3, ADAM2, ADCY10, ADGRG6, AK9, AKAP13, ALDH2, ALKBH1, AOC3, AP4E1, APC, APOL2, ARAP3, ARHGEF39, ARHGEF40, ARID2, ARID3C, ARL2, ASB9, ASRGL1, ATP2A1, ATP8B2, ATP9A, ATR, ATRX, BCAS1, BCL2L2, BCR, BICD1, BPIFB6, BRWD3, BTBD10, BZW2

Column: pone.0311370.s007.pdf-0-Gene_name
Genes (36): DHTKD1, DOCK7, DPP9, DSC2, DST, DUOX2, DVL2, DYSF, ECHDC2, EGLN1, EHMT1, EIF4G3, ENOX2, EPC1, EPHA3, EPOR, ERCC6L2, ESX1, F5, FBXL20, FDXR, FGF16, FLII, FMO3, FOXA2, FOXI2, FOXM1, FZD8, GATAD2B, GBP6, GJA5, GLB1L3, GLOD4, GOLGA4, PABIR3, SACK1D

Column: pone.0311370.s007.pdf-0-Unnamed_1
Genes (33): JOSD1, KAT6A, KBTBD2, KCTD3, KDM6B, KIAA0319, KLF12, KLHDC3, KLHL36, KLRD1, KRTAP6-2, KSR1, LANCL1, LARP4B, LATS2, LCT, LLGL1, LPAR4, LSM11, LTBP1, MAGEA12, MAGEB1, MALT1, MAML3, MAN1B1, MARK4, MATR3, MBD5, MCOLN2, MERTK, MLXIP, MMP2, MMRN1

Column: pone.0311370.s007.pdf-0-Unnamed_2
Genes (36): OR51V1, OR52I2, OSBPL6, OTOP1, OTOP3, PADI3, PAIP1, PAK3, PAPOLA, PCK1, PGR, PHKA2, PHTF2, PIGO, PKN1, PNO1, POLR2A, POLR3B, PPP1R10, PPT2, PRG2, PRICKLE2, PRKACB, PRKAR1A, PRKD1, PROM1, PRRC2C, PSD4, PTPN5, PVALB, PYGB, QPCT, R3HDML, RAB35, RABEPK, RAD50

Column: pone.0311370.s007.pdf-0-Unnamed_3
Genes (35): SLC4A2, SNX19, SOX5, SPDL1, SPEN, SPINK5, SRP72, ST6GAL2, STXBP3, SUPT16H, SYT3, SYT6, TAB3, TACC2, TAF1L, TBC1D1, TBC1D10C, TBP, TCAP, TDRD9, TEC, TFR2, THBS1, THOC1, THSD7B, TM2D1, TM9SF4, TMEM208, TMEM8B, TNKS, TOX3, TPCN1, TPO, TRIM17, TRIP11

Column: pone.0311370.s007.pdf-1-Unnamed_0
Genes (27): C5, CACYBP, CALCRL, CASP2, CCDC110, CCDC171, CCDC60, CCL13, CDH20, CDH5, CDK5RAP1, CDYL2, CELSR3, CEP250, CFH, CHST15, CLASP2, COASY, COL12A1, CPSF4, CRAMP1, CSH2, CTH, CYP2B6, CYP4F2, DCAF11, DGAT2

Column: pone.0311370.s007.pdf-1-Gene_name
Genes (27): GOLM2, GOSR2, GP2, GPR137, GPR148, GPR156, GPX4, GTF2H2, GULP1, H1-0, HAPLN4, HAT1, HAVCR1, HDHD5, HECA, HECTD1, HELZ, HFM1, HSP90AA1, IGLL1, IL15RA, IL34, IQSEC3, IRF9, ITLN2, IVL, IWS1

Column: pone.0311370.s007.pdf-1-Unnamed_1
Genes (27): MRC2, MRGPRX3, MSLN, MUC5AC, MYH15, MYO5C, MYPN, NAV3, NBN, NCAPD3, NEK4, NFIC, NIBAN1, NLRP4, NOL4, NOP58, NR1H4, NRROS, NSD2, NUCKS1, NUGGC, NUP98, NUTM1, OLIG3, OPRPN, OR10T2, OR10X1

Column: pone.0311370.s007.pdf-1-Unnamed_2
Genes (26): REPIN1, ROCK2, RP1L1, RPS27A, RPS6KA5, RPS6KC1, RRBP1, RSF1, RTL9, RTP4, RWDD4, SALL1, SCN5A, SCRIB, SEC14L3, SEC14L5, SH3BP4, SHB, SHISA3, SHPRH, SIMC1, SLC12A4, SLC12A8, SLC26A9, SLC35C1, SLC38A4

Column: pone.0311370.s007.pdf-1-Unnamed_3
Genes (26): TRIP6, TRRAP, TUB, TXNRD1, UBN1, UNC5A, URM1, USP19, VAV1, VPS13C, WDR62, WDR64, WNT3, WT1, XPNPEP2, YME1L1, ZACN, ZBTB14, ZNF275, ZNF507, ZNF516, ZNF613, ZNF676, ZNF687, ZNF799, ZZEF1

Column: pone.0311370.s008.pdf-0-Unnamed_0
Genes (15): ANGPT4, ATF2, CCNE2, COL1A2, COL4A1, COL4A2, COL4A3, COL4A4, COL4A6, COL6A2, COL6A3, COL9A1, COL9A3, COMP, CREB3L3

Column: pone.0311370.s008.pdf-0-Unnamed_1
Genes (15): CRTC2, CSF1, EFNA3, EFNA5, FGF18, FGF6, FGF8, FN1, GNB3, GNB5, GYS1, HGF, IFNA16, IFNA2, IFNA21

Column: pone.0311370.s008.pdf-0-Gene_name
Genes (15): IRS1, ITGA1, ITGA11, ITGA7, ITGA9, ITGB4, ITGB5, ITGB6, LAMA1, LAMA2, LAMA3, LAMA4, LAMA5, LAMB1, LAMB2

Column: pone.0311370.s008.pdf-0-Unnamed_2
Genes (15): LAMB4, LAMC1, LAMC2, LAMC3, LPAR1, LPAR5, MAGI1, PCK1, PCK2, PDGFC, PHLPP1, PHLPP2, PPP2CB, PPP2R2B, PPP2R3C

Column: pone.0311370.s008.pdf-0-Unnamed_3
Genes (15): PPP2R5B, PPP2R5C, PPP2R5D, PRLR, RELN, RHEB, RPS6, RPS6KB2, SGK2, SPP1, THBS3, TNN, TNXB, VEGFD, YWHAB
